Paper: PMC12657930
Source: Rummagene, which extracts columns of genes from supplementary tables. Genes are given as human symbols even where the study used another organism, and not in the table's order.

Column: 41598_2025_26043_MOESM1_ESM.docx-2-Gene
Genes (5): PPARG MCAT SLC2A4 GCK IRS1
